Gene lists read by software from the paper's tables and supplementary files (Rummagene). Names were converted to human gene symbols, whatever the organism studied; row order is not kept.

Genes (14): CXCL2, TNFSF9, TNF, CCL20, CCL17, IL1A, CXCL1, CCL5, CCL4, CXCL5, BMP6, CCL7, TNFSF15, TNFSF8
Column: v1.xml-Table_II-Gene

Genes (45): RND1, GBP4, VDR, SLC26A9, CCL17, CXCL5, CD200, TCHH, CD69, IL12RB1, MMP9, TSLP, IL1A, NKD2, HAS3, TMEM52B, TNF, CSF2, HEPACAM, BPGM, ERVFRD-1, GPR88, RFLNA, PRRG4, F2RL3, P2RX2, IL1B, IDO1, EBI3, EXOC3L4, ELOVL7, ANKRD55, TP63, OLR1, HAS2, PLA1A, HPCA, TOX, CXCL10, HAND1, MUC4, SLC15A3, CD207, CXCL11, NKX3-1
Column: v1.xml-Table_III-Gene_Symbol

Paper: PMC5649369
